Paper: PMC9194836
Source: Rummagene, which extracts columns of genes from supplementary tables. Genes are given as human symbols even where the study used another organism, and not in the table's order.

Column: JEM_20200418_TableS2.xlsx-Table_S2-Unnamed_2
Caption: the oldest subjects in a basic model adjusted for sex, site, race, and batch (**Table S2**)  shows age-related differential expression proteins  Click here for additional data file
Genes (1219): REG4, SCT, OPCML, SPOCK2, SFRP1, FGF8, AGRP, GDF5, DKKL1, PGLYRP1, STK17B, MAPKAPK5, PDGFRA, IFNGR1, MYC, LYVE1, MAPKAPK2, GDI2, KEAP1, RGMA, CSNK2A1, MMP1, MAP2K2, A2M, TGFBR3, IL18R1, STUB1, CHRDL1, LCMT1, C1QBP, PLA2G10, XCL1, PRKCB, STC1, IL33R, NRCAM, SH2D1A, EPHB2, MAPK1, CST7, PPIE, TNFAIP6, ISG15, HNRNPAB, NR3C1, CFP, FST, BTK, PECAM1, IFNB1, LCORL, GH1, FGF20, SYNCRIP, RXFP1, XPNPEP1, IL1RAPL2, PRKCG, LILRB1, CD55, ACP5, EPB41, KPNB1, PDE2A, CYP3A4, CBX5, FLT4, ZAP70, HGFAC, MCL1, ROBO2, ANGPT4, METAP2, ICOS, ADAM12, IL17D, GRN, PTEN, TNFSF11, IL1B, TNFSF9, COMMD7, PTGS2, FGF4, BMP6, FCN1, POMC, SPHK1, NPPB, SERPINA10, CCL25, THBS4, APOL1, ADAMTS4, STIP1, ROBO3, HS6ST1, PSME3, CX3CL1, ARID3A, PLA2G1B, TPM4, CCL22, SNAP25, IL13, SLAMF7, TPSG1, CRTAM, IL17A, PDE11A, SBDS, CD86, IL20, HGF, SPHK2, C6, ENO2, AMN, FGFR2, CLEC4M, TNFRSF10D, COLEC11, FAM107A, IFNL1, S100A12, EPHA1, SIGLEC9, CRYZL1, PSMD7, RAN, GNS, GPC3, IL10, LEPR, CD83, CNDP1, FCER2, LGALS3BP, SMPDL3A, CLC, PRKCA, RPSA, ULBP3, BIRC7, FGF2, DDR2, ICAM1, CD300C, IL17RD, PI3, GPD1, EIF4A3, NXPH1, HDGFL2, SAA1, TLR2, CXCL16, PRSS1, PDK1, NME2, SRC, PRTN3, ANXA2, F11, NRG4, OCIAD1, DNAJC19, CD200R1, FAM3D, PRKCI, TSLP, OSM, EGFR, CTSC, IL13RA1, MAPK11, MDH1, SIGLEC7, S100A7, MAPK8, GFAP, ESR1, MAPK12, WFIKKN2, LILRB2, PAFAH1B2, SPOCK1, ALB, FUT3, ANXA5, TNFRSF8, MAPK3, EPHA10, HRG, CADM3, AMIGO2, ISLR2, STAT3, SERPINE2, AURKB, FAM3B, KLK8, COL18A1, IL24, MBD4, RASA1, ARTN, NAAA, EPHB6, LRRTM1, CD47, DSC2, CD22, PPIA, IL9, APOD, CNTN5, F10, GOT1, COL23A1, GDF9, GFRA3, PPP3R1, LMAN2, RSPO2, PGAM1, SPARCL1, CASP2, CDH3, TNFSF8, IL2RG, ADCYAP1, MMP3, ADGRG5, MMP12, CD177, CTLA4, S100A6, PPIF, PPBP, METAP1, C2, PDIA3, TNFSF14, HIPK3, CTSH, PTHLH, TEK, IGFBP6, LGALS2, CCL5, VTN, EPHB4, TGFBI, CD207, TKT, BGLAP, CSF1, ACVR1B, EIF4G2, SOD1, CASP3, PLAT, TNFRSF13B, BCL2, CFD, ESAM, CD163, EFNB3, NUDCD3, GDF2, AIMP1, AK1, F5, NRXN3, ACY1, TNFSF18, ECE1, DYNLRB1, FGF23, EIF5A, H3C1, PCSK9, IL17F, RAC3, PPIB, TNNI3, YWHAE, FABP3, TPO, LTF, IL36A, IL17B, AHSG, MSN, KLRF1, PPID, SERPINA4, LYPD3, IL5, ERBB3, CYCS, CFL1, BIRC5, APCS, JAM2, HEMK2, BMPER, FCRL3, CXCL12, C1R, CXCL10, LCN2, ERP29, GPC5, UBE2L3, VIP, FLT3, SERPINC1, CCL18, XRCC6, THPO, KYNU, LIN7B, SELE, HBEGF, CTSB, LMNB1, LUM, CCL13, ARPP19, IFNG, DDX19B, ARSA, MMP8, MATN3, REN, RB1, NTRK1, PRLR, LTA4H, NCAM1, IL4, PRSS22, IL3RA, TYK2, NRP1, CD70, PSMA6, NRXN1, CA1, UBE2G2, PSMA2, NAMPT, KLK4, MASP1, TNFRSF1B, LGMN, MB, APOB, CLEC1B, PGK1, RPS27A, NOG, TIMP2, CCL19, DYRK3, FAS, CD59, UFC1, CCL16, IGFBP4, PDE1A, TK1, RPS7, CD48, AREG, CDH12, EHMT2, NTN1, MMP16, FCGR2A, PTH, TNFSF4, NGF, YES1, RPS3, IL4R, SET, COLEC12, BCL2L1, HSP90AB1, BCL6, PLCG1, EGF, NTRK2, BCAR3, MAPK13, CD38, PDXK, NBL1, CAMK1D, CHEK1, SEMA3A, PAPPA, CXCL1, LGALS3, WNT7A, CNDP2, IFNGR2, KLK7, ADGRE2, RBM39, FYN, IFNA2, LRPAP1, LY86, TNFRSF1A, PGF, MATK, CDH2, IL7R, IL19, COTL1, PIM1, BMPR1A, NME1, HCK, SIGLEC1, IL15RA, MPL, VAV1, SERPINF2, CCL20, HIBADH, CCL1, SHH, KRAS, CST5, EFNA4, LGALS7, IMPDH2, PTPN2, EFNA2, FLT3LG, APP, SPON1, PRKACA, HSD17B1, CRISP3, HNRNPK, SERPIND1, CDH15, HDAC8, CA4, DYNLL1, CTSF, ANP32B, OAS1, BCL2L2, AKT2, PDGFB, TNFRSF10A, FETUB, IL22RA2, CRELD1, GNLY, CLEC11A, IGF1, FGF6, HIF1A, PF4, GRB2, ESD, CCL3, GRP, ENTPD1, CAMK1, CD36, HSPA1A, ENTPD5, IL3, CD4, IL27RA, NTF3, MYBPC1, ANXA6, NTN4, NAPA, HTRA2, SOST, CCNB1, DBNL, PDGFA, TIMP3, CD27, MSLN, KLK11, FRZB, HAAO, PLA2G2A, TNF, IL1R2, GPT, IL6R, F2, MET, BMP10, UBC, IL16, PLA2G2E, AKR1A1, POR, PIGR, FSTL3, MMP14, GPC6, CD274, BIRC3, CCL7, EIF4H, DCN, UBE2I, GSTP1, SNX4, CCL24, INS, TPM2, CSK, MDM2, IL17RA, NACA, FUT5, HAMP, EDA, H2AZ1, IL10RB, NANOG, CA13, RPS6KA3, LDHB, IL6ST, CAMK2D, MRC1, MICB, IBSP, RGMB, DAPK2, PFDN5, BMP1, DUSP3, LTBP4, BGN, MMEL1, DPT, CA3, DDC, TFF3, DKK4, IFNA7, TNFRSF19, ANGPT2, PRDX1, ADAMTS13, MMP13, EEF1B2, SSRP1, PAK5, CSF2, NCR3, CA7, LBP, ADAMTS15, CCDC80, UNC5D, RARRES2, ADSL, PGD, MST1R, CCL23, OLFM4, BCAM, CKAP2, IL34, PPA1, SMOC1, SLITRK5, ADAM9, FCN2, IL1RN, TAGLN2, REG1A, C9, INHBA, HPGD, PTPN6, HNRNPA2B1, IL37, EFNA5, FGF9, GRK2, B2M, CHKB, KIT, S100A4, SPP1, NCR2, F7, C7, PYY, CFHR5, CRLF2, PEX5, DCTN2, NR1D1, CD80, CHIT1, BPI, LCK, CCL27, IL23R, KPNA2, BID, CD93, SFTPD, PLK1, TBP, CD5L, IL36R, SMAD2, SCGB2A1, EDA2R, ANK2, FGF16, ICAM5, CDKN1B, MATN2, CTSV, CST6, HSD17B10, TGFB2, WNK3, PIAS4, NEGR1, AIF1, LAYN, CCL8, OLR1, FCN3, CST3, IRF1, IDE, ANGPTL4, PSME1, KLK14, KREMEN2, GAS1, CKM, BAD, CD226, IGFBP2, RPS3A, NID1, AGER, CMPK1, CAMKK1, ITIH4, NMT1, VEGFC, KIR3DS1, VEGFA, AMH, FCAR, DDR1, VTA1, BMX, THBS1, EPHA5, ARG1, CTSD, FTCD, PCNA, KDR, ANGPT1, CDON, PDE5A, CHEK2, FGFR3, GP6, FN1, SMAD3, CTF1, FABP1, GCKR, CD40LG, SECTM1, LAG3, ADAMTS5, IL11, TF, IL18BP, CKB, PDGFC, JUN, MSR1, ETHE1, KLK13, HAVCR2, ATP5PO, DKK3, AIP, ADM, CD33, SPINT2, PON1, RPS6KA5, ENPP7, LGALS9, SLAMF6, CRK, SLPI, NAGK, GZMB, LY9, AURKA, IFNAR1, SOD2, UNC5C, SCARB2, SLITRK1, IGFBP5, KIR2DL4, FCGR2B, RNF43, PDXP, LYN, CXCL13, IGFBP3, MMP10, ADIPOQ, FAP, APOA1, SORCS2, LGALS4, MAPK9, STX1A, SERPINA7, TPSB2, LPO, IL2, SIGLEC6, IL12RB1, CRP, F9, CDC42BPB, CSF1R, HK1, PDGFRB, FGFR1, CCN4, NRG1, SERPINE1, IL36B, CD84, DHH, CCN2, TNFRSF9, TNFRSF4, MAP2K1, TP53, FLRT1, PDCD1LG2, SELL, TGFB3, PRKCZ, ENG, SERPINA6, CTSE, KLKB1, DLL4, EPHA3, FAM107B, CD109, SPARC, PRKCQ, NCR1, PTPN11, ICAM3, ECM1, CA2, RETN, C3, FGF7, EFNB1, IGFBP7, SERPINA3, SNRPF, CSF3, BOC, LRP8, IL12RB2, SHBG, AGR2, PDE7A, CDNF, CTSG, HP, PLAUR, EPO, C5, CTSA, CST2, NPPA, DSG1, HMOX2, IL5RA, ANG, SERPINA1, CHST15, AGT, UBE2N, TNFRSF13C, DSCAM, JAG1, MAPK14, PDE3A, MDK, TFF1, MIF, BMPR2, AFP, PLA2G5, HSPA8, CMA1, NLGN4X, STAT1, CFB, ANGPTL3, BSG, SKP1, IDUA, CNTFR, CXCL8, FASLG, IL2RA, ABL2, SEMA5A, PROK1, TGM3, KRT18, KLRK1, LRP1B, SIRPA, H1-2, GZMA, GCG, JAG2, IGF1R, GP1BA, MFGE8, EPOR, MMP2, TXNDC12, EFNB2, PTPN1, SNCA, YWHAQ, RSPO4, EREG, EPS15L1, CDH6, SPINT1, CXCL9, MICA, CPNE1, FABP5, DPP7, IGF2R, MMP7, THBS2, SFN, TNFRSF11B, LEP, DCTPP1, CHST2, STK16, CD200, SPTAN1, CA10, MAP2K3, ERBB4, UCHL1, SIGLEC14, GFRA2, LRP1, AZU1, SERPINA5, MBL2, MAP2K4, CA9, NTF4, TNFRSF12A, LGALS8, PRDX5, CSRP3, TGFBR2, LRIG3, TNFRSF14, GHRL, CDH5, FSTL1, TNNI2, MIA, MMP9, RAC1, ASAH2, ERBB2, TNFSF15, EFNA3, PAK6, CHGA, IFNA10, TNFRSF21, MAPKAPK3, APOE, SERPINF1, GPI, FGF17, PGM1, AFM, CAT, FGG, CFH, HHLA2, PAK3, ICOSLG, ULBP1, ACP1, PRSS2, LYZ, TNFSF13B, H2BC21, INSR, TMPRSS15, PLA2G7, TYRO3, SST, TIE1, AKR7A2, HSPD1, CFC1, TPT1, MMP17, IFNL2, CCL11, TNC, NOTCH3, ASGR1, ZNRF3, CTSS, GDNF, CHL1, ERAP1, CNTN1, KIR3DL2, TPM1, FGF10, TGFB1, CST1, BRF1, BDNF, MEPE, HK2, HINT1, IL17RC, PROC, RAD51, POSTN, GPNMB, MRC2, NOTCH2, KAT6A, GAPDH, KLK6, SEMA6A, JAM3, CDC37, CHI3L1, DNAJB1, CXCL5, CNTN2, LRRTM3, PLG, KLK5, CNTF, DIABLO, APOM, IL6, GFRA1, ACAN, GREM1, SUMO3, FLRT2, CLIC1, FGF19, CHST6, RBP4, CNTN4, CLEC7A, FGR, CCL28, HAT1, FLRT3, ULBP2, CAMK2A, VCAM1, JAML, TNFSF12, PPY, FCGR1A, CCL14, NID2, MST1, FGF18, SEMA3E, CRIPTO, NOTCH1, TBK1, UFM1, STAT6, PARK7, CLU, IL22, HJV, TNFRSF11A, NSFL1C, CSF3R, TNFRSF18, MAPT, GRAP2, TNFRSF10B, HMGCR, L1CAM, ENO1, ADAMTS1, F3, CD209, PKM, SEZ6L2, ALCAM, HAPLN1, VWF, SIRT2, CST4, DLL1, EDAR, PIANP, IL20RA, HPX, ROR1, GDF11, PRSS27, FOLH1, PSMA1, NTRK3, MFRP, CXCL6, PDE9A, ELANE, IL22RA1, GSN, TEC, TG, TACSTD2, CADM1, MSTN, ANXA1, ESM1, PRKCD, ING1, LRRK2, CCL21, KNG1, BST1, CAMK2B, SEMA6B, H2AC25, SCARF2, CPE, PA2G4, IDS, ACVRL1, IGFBP1, PRL, GDF15, NCK1, PLAU, ALDOA, IL18RAP, PSPN, EPHA2, CCL2, LSAMP, VEGFD, RELT, TPI1, RTN4R, SHC1, TNFRSF17, IL1RAP, HMGN1, YWHAB, SGTA, WIF1, IL25, BCAN, MED1, CDH1, IL1A, CPB2, LDLR, PIK3CG, VSIR, RET, PTN, USP25, HSPB1, CCL3L1, PLXNC1, MPO, CTSZ, FGF12, IL17RB, CA6, JAK2, EIF4EBP2, SOD3, TLR4, PTK6, YWHAZ, CFI, CASP10, FCGR3B, CALR, CD63, TOP1, CCL17, TIMP1, CAPG, CCN6, IL1R1, FGF1, FGF5, CAST, RSPO3, RNASEH1, GPC2, PRDX6, SELP, KIRREL3, TYMS, CCL26, EIF5, PDE4D, LIFR, SCARF1, TFPI, STAB2, LTBR, UBB, BCL2A1, PDPK1, ACE2, KIF23, CCL15, FER, ABL1, COL8A1, PLXNB2, IL10RA, PTK2, CD244, PES1, IMPDH1, PEBP1, CCL4L1, BMP7, IL7, GHR, EFEMP1, PRSS3, DKK1, TNFRSF6B, PCSK7, KLK3, DSC3, BTC, WFIKKN1, PROS1, ARSB, CXCL11, GZMH, LTA, ENTPD3, GSTA3, SLC25A18, HMGB1, FGFR4, ICAM2, OMD, S100A9, SERPING1, TNNT2, MUC1, ATP5F1B, CEBPB, TFF2, KLK12, P4HB
